Paper: PMC11530692
Gene lists read by software from the paper's tables and supplementary files (Rummagene). Names were converted to human gene symbols, whatever the organism studied; row order is not kept.

Column: 41598_2024_Article_77711.nxml-Table_1-Gene
Genes (5): CAT GAPDH IL6 RPS9 SOD1
